Gene lists read by software from the paper's tables and supplementary files (Rummagene). Names were converted to human gene symbols, whatever the organism studied; row order is not kept.

Genes (16): CCL5, IL15, CCL8, CCL2, CXCL1, IL2, IL5, IL10, IL7, CSF3, CCL7, IL6, CXCL9, IL3, IL13, CXCL8
Column: 41467_2020_14652_MOESM4_ESM.xlsx-Figure_1i-Unnamed_5; 41467_2020_14652_MOESM4_ESM.xlsx-Figure_2i-Unnamed_6

Genes (5): IL6, CXCL8, IL1B, CXCL10, IL1A
Column: 41467_2020_14652_MOESM4_ESM.xlsx-Supplementary_Figure_2h-Unnamed_3

Paper: PMC7031389
